Source: Rummagene, which extracts columns of genes from supplementary tables. Genes are given as human symbols even where the study used another organism, and not in the table's order.

Genes (24): BATF BCL6 CCR4 CCR6 CCR7 CD27 CD38 CD4 CD8A CXCR3 CXCR5 ENTPD1 FAS FOXP3 ICOS IKZF1 IL6R IL7R LDLR SELL STAT1 STAT3 TBX21 TIGIT
Column: Table_1.xlsx-Table_S2_Abs-Unnamed_1
Caption: Click here for additional data file

Genes (27): AFF1 ATP2B4 BATF BATF3 DCTPP1 ETV6 EXOSC5 F5 FAAH2 FAM184A GPRIN3 IKZF1 JAK3 KDSR MTHFD2 MYC NME1 NUCB1 PAICS PLGRKT SBNO2 SOD2 SPATS2L STOM TAF4B TRIM22 ZNRF1
Column: Table_1.xlsx-Table_S4_UP_by_IL-6-Supplementary_Table_4_Genes_up-regulated_in_response_to_IL-6
Caption: Click here for additional data file

Genes (12): ADTRP ANK3 APOL1 CISH DDIT4 LDLR PIM2 PLSCR1 PRG4 SFMBT2 TNIP3 ZNF101
Column: Table_1.xlsx-Table_S4_UP_by_IL-6-Unnamed_1
Caption: Click here for additional data file

Genes (62): ADISSP AIMP2 ALKBH2 APOO ATIC BOP1 BYSL BZW2 CAMKK1 CHD7 COPRS CTPS1 DHODH DKC1 DPH2 EBNA1BP2 EBPL FARSB FKBP11 GART GPATCH4 HDHD5 HK2 IARS1 IFRD2 ITK MAT2A MCRIP2 METTL1 MRPL24 MTHFD1 MTHFD1L NLN NME2 NOLC1 PDK1 PEMT PIK3C2B PNPT1 POLD2 POLR1B POLR3H PPAT PRDX4 PRMT3 PUS7 RBFA RNF144A RNF157 RPP40 RRS1 RSAD2 SLC29A1 SMKR1 SRM STING1 STK3 SYNE2 TTLL12 UBXN8 WDR12 WDR3
Column: Table_1.xlsx-Table_S4_UP_by_IL-6-Unnamed_2
Caption: Click here for additional data file

Genes (5): PPP1R3B SOCS3 SREBF2 TYMP VAV1
Column: Table_1.xlsx-Table_S4_UP_by_IL-6-Unnamed_3
Caption: Click here for additional data file

Genes (86): ACSL5 ALDH1B1 ALG3 AOPEP ARID5B C4orf36 C8orf33 CD320 CDK4 CMPK2 CMTM8 COA7 CRACR2A CRIP2 CYB561 CYBC1 DDX21 DNPEP DTNBP1 DUSP23 EIF4EBP1 ENO1 EPC2 FHIP2B FRMD4B FXN GAR1 GCSH GNAQ GRK5 GSDMD HIF1A HPRT1 HYAL2 IFI16 IFI35 IL2RA INPP4B KICS2 LAG3 LGALS8 LPIN1 LY96 LYAR LYRM4 MIMS1 MMAB MRTO4 NARF NAT10 NDST2 NHP2 NIFK NLE1 NOP16 NR2F6 NTAQ1 NTPCR PAK1IP1 PDCD11 PHF11 PLD6 POLR1G PPA1 PPP1R14B PPP1R18 PTRH2 PUM3 PYCR1 RPF2 SCO2 SECTM1 SIGMAR1 SLC39A4 SLC9B2 SREBF1 TARS1 TIMM9 TM9SF3 TMA16 TRIB2 UCK2 UTP25 WDR43 YIF1A ZDHHC9
Column: Table_1.xlsx-Table_S4_UP_by_IL-6-Unnamed_4
Caption: Click here for additional data file

Genes (25): ADAM19 CATSPERB CDK1 CLIP2 DLK2 FSD1L FURIN GPR19 GREM2 IL2RB KIAA0040 NOL10 OSM PHTF1 PPIL1 RBKS RFC2 RNF213 SGK1 SLC26A11 SLC39A10 SOCS1 STAT3 TPST2 ZNF300
Column: Table_1.xlsx-Table_S4_UP_by_IL-6-Unnamed_5
Caption: Click here for additional data file

Genes (86): ACACA AHCY AK4 AKAP1 ALG8 BCL6 BCS1L CAD CAMKK2 CD274 CENPV CLIP1 CLUH COLGALT1 CTU2 CYP2J2 DHX33 DPH6 DTX3L ECE2 EEF2KMT EIF4EBP3 ERI3 FABP5 FAM89A FLI1 GCK GGCT GPI HMBS HSF5 IFT38 KIF5C KLHL8 MACIR MAPKAPK3 MDN1 MECR MSTO1 MTFR2 NAT14 NOL6 NOTCH1 NPM3 NRIP2 OAF PES1 PFKFB3 PIGW PLXNB2 POLR3G PPAN PPARGC1B PPM1M PRDM15 PRXL2A PUS1 RASGRP3 RCC2 RCN1 REG4 RIOX2 RPP25 RRP1 RRP9 RUVBL1 SETD1A SFXN4 SHMT2 SLC16A1 SLC19A1 SLC25A44 SLC27A5 SLC38A5 SYNGR3 TCAF2 TCOF1 TOP1MT TP53 TRAP1 TRMT1 TSEN2 TSR1 USP27X VARS1 ZNF239
Column: Table_1.xlsx-Table_S4_UP_by_IL-6-Unnamed_6
Caption: Click here for additional data file

Genes (11): ABTB3 ALOX5AP ANXA6 AQP3 CD79A CD82 KLF3 SLAMF1 SMIM14 VSIR WNT7A
Column: Table_1.xlsx-Table_S5_DOWN_by_IL-6-Unnamed_2
Caption: Click here for additional data file

Genes (63): ACTN1 ANKRD44 ARG2 ATXN7L1 BTBD9 C12orf75 C1orf162 CCDC57 CFAP210 CHD3 CTDSP1 DPEP2 EPHX2 FBF1 FCER1G FMNL1 FXYD7 GABARAPL1 GLIPR2 GNA11 H4C6 HEG1 HVCN1 IGFLR1 IRS2 ITGB7 JAML KCNMB4 KRT73 LYST MPP7 MYPOP NCOA2 NKD1 PER1 PGM2L1 PLAUR PLEC RAB8B REL RXRA SALL2 SH3KBP1 SKAP1 SLC15A3 SLC25A23 SLC35G3 SPTBN1 SRGAP2C SYAP1 SYCP2 SYTL3 TBL1X TCEAL9 TGFBR3 TMBIM1 TMEM106A TMEM81 TNFAIP3 TNFRSF1B TPP1 UTRN ZNF704
Column: Table_1.xlsx-Table_S5_DOWN_by_IL-6-Unnamed_4
Caption: Click here for additional data file

Genes (8): BCL2A1 FRMD4A GABPB2 KIAA0513 NMB PABIR3 SMIM1 UMAD1
Column: Table_1.xlsx-Table_S5_DOWN_by_IL-6-Unnamed_5
Caption: Click here for additional data file

Genes (54): ABCG1 ACADSB ACHE ALDH7A1 ARHGAP19 ARMCX5 AVPI1 C19orf47 CCNE1 CDHR3 CENPF CLIC4 DISC1 DOK2 FER FHL2 FOXN3 GKAP1 GPAT3 H1-5 H2BC15 HIP1 KCNAB1 KNL1 KRT2 LIMA1 LIX1L LRRC2 MAP1A MAPK13 MBNL2 MIB1 MIER3 NAGS NEK2 OSBPL11 PBXIP1 PERP PHLDA1 PIP4P2 PLEKHB1 PRCP PTPRJ RASAL1 SH2D3C SIRPG SLC26A11 SNED1 TMEM45B TP53INP2 TRAF3IP2 TSPAN2 ZNF784 ZSCAN31
Column: Table_1.xlsx-Table_S5_DOWN_by_IL-6-Unnamed_6
Caption: Click here for additional data file

Paper: PMC9327741
